Gene lists read by software from the paper's tables and supplementary files (Rummagene). Names were converted to human gene symbols, whatever the organism studied; row order is not kept.

Genes (9): ARX, SLC13A5, KCNQ2, ALDH7A1, SLC25A22, KCNQ3, STXBP1, SCN1A, KCNT1
Column: ijms-27-00283.nxml-Table_1-Gene_Names

Paper: PMC12785891
